Paper: PMC3664578 (part 2 of 11)
Gene lists read by software from the paper's tables and supplementary files (Rummagene). Names were converted to human gene symbols, whatever the organism studied; row order is not kept.

Column: pone.0064868.s002.xlsx-Fig1-Table1-Genes_up-regulated_by_CD40L_IL4_d7_v_resting_B_cells_p_0_01_FC_1_5_n_1394
Genes (1376): A2M, AAAS, AACS, AAMP, AARS1, AARSD1, ABCC5, ABCF2, ABHD4, ABHD6, ABI3, ACAA2, ACAD10, ACAD8, ACAD9, ACADVL, ACAP1, ACAT2, ACBD4, ACIN1, ACLY, ACO1, ACO2, ACOT13, ACP2, ACP5, ACP6, ACSL5, ACSS2, ACTA2, ACTG1, ACTL6A, ACTN1, ACTN4, ACTR1A, ACVR1, ADA, ADAP2, ADARB1, ADCK1, ADCY7, ADGRG5, ADIPOR2, ADSL, AGAP2, AGFG2, AGMAT, AGPAT3, AHRR, AHSA1, AICDA, AIFM1, AIG1, AIMP2, AK2, AKAP1, AKIP1, ALAD, ALAS1, ALDH18A1, ALDH1B1, ALDH6A1, ALDOA, ALDOC, ALG1, ALG3, ALKBH2, ALKBH3, ALKBH6, ALOX5AP, AMOT, ANAPC5, ANGEL1, ANKRD16, ANKZF1, ANXA5, ANXA6, AP1B1, AP1G2, AP1M1, AP1S1, AP2A2, AP2M1, AP3D1, APEH, APEX1, APEX2, APIP, APMAP, APOBEC3C, APOBEC3D, APOBEC3F, APOBEC3G, APOBEC3H, APOL1, APOL2, APOL6, AQP9, ARAP1, ARF3, ARHGAP22, ARHGAP30, ARHGAP9, ARHGEF2, ARMC6, ARPC1B, ARPC5, ARRDC1, ARV1, ASF1B, ATF1, ATF7, ATIC, ATOX1, ATP13A1, ATP5MK, ATP6AP1, ATP6V0E1, ATPSCKMT, ATXN1, AUH, AURKA, AURKB, B3GNT5, B4GALT3, BABAM1, BABAM2, BATF, BCAP31, BCAR3, BCAT2, BCKDHB, BCKDK, BCL2L1, BCL2L13, BCORL1, BCS1L, BDH1, BIRC5, BLMH, BLNK, BMF, BNIP3, BPHL, BPNT1, BRI3BP, BRK1, BSG, BST2, BTBD6, BTN2A2, BTN3A2, BTN3A3, C11orf24, C12orf75, C2orf42, C9orf85, CABIN1, CACNB1, CAD, CALM3, CAMK1, CAMKK2, CAP1, CAPG, CAPN1, CAPZB, CARS1, CASP2, CAT, CBR1, CCDC126, CCDC127, CCDC142, CCDC69, CCDC97, CCL13, CCL22, CCM2, CCNA2, CCNB1, CCNB2, CCNE1, CCNF, CCR1, CCR2, CCR4, CCT3, CCT6A, CCT7, CD151, CD19, CD1E, CD2, CD22, CD226, CD24, CD27, CD3D, CD3E, CD3G, CD4, CD40, CD40LG, CD5, CD53, CD59, CD63, CD72, CD79B, CD84, CD8A, CDC20, CDC25A, CDC45, CDCA3, CDCA5, CDCA8, CDIN1, CDIPT, CDK10, CDK2, CDK4, CDK5, CDKN3, CDPF1, CENPI, CENPO, CEP68, CEP85, CERS2, CETN3, CFAP298, CFL1, CHAF1B, CHCHD1, CHDH, CHI3L1, CHI3L2, CHMP5, CHRNA6, CHTF8, CIITA, CINP, CISH, CKLF, CLCN4, CLCN5, CLCN6, CLEC17A, CLIC1, CLIP2, CLK2, CLN6, CLNK, CLPP, CLSTN1, CLTA, CMTR1, CNDP2, CNOT3, CNR2, CNTROB, COA3, COASY, COG4, COG7, COG8, COMMD3, COMT, COPG1, COPS6, COPS7A, COPS7B, COPZ1, COQ9, CORO1A, COX15, COX7A2L, COX8A, COXFA4, CPNE1, CPOX, CPSF4, CPT1A, CPT2, CRTAP, CSF1, CSK, CSNK1G1, CSNK2B, CSRP1, CST7, CSTB, CSTF2, CSTPP1, CTNNA1, CTNNBL1, CTNS, CTSA, CTSB, CTSC, CTSH, CTSZ, CXXC1, CYB561A3, CYB5A, CYB5B, CYB5D2, CYB5R1, CYBC1, CYC1, CYFIP1, CYFIP2, DAD1, DAGLB, DAPK1, DARS2, DAXX, DBI, DCAF11, DCAF12, DCAF7, DCAKD, DCLRE1B, DCP1B, DCPS, DCSTAMP, DCTN1, DCTN2, DCTN3, DCTPP1, DCXR, DDB1, DDB2, DDX23, DDX56, DECR1, DENND2D, DEPDC1B, DFFA, DGCR8, DGLUCY, DGUOK, DHCR24, DHCR7, DHDDS, DHPS, DHRS1, DHTKD1, DHX16, DHX58, DMAC1, DNAJA3, DNAJB6, DNAJC11, DNAJC9, DNASE1, DNMT1, DNMT3A, DNTTIP1, DOK1, DOK3, DONSON, DPAGT1, DPF2, DPP3, DPY30, DPYSL2, DRC4, DSCC1, DTD2, DTL, DUS2, DUSP6, DUSP7, DYNLRB1, E2F7, EAF2, EBNA1BP2, EBP, ECH1, ECHS1, EDC3, EEF1AKMT1, EGR2, EGR3, EHD3, EHD4, EIF2B2, EIF2D, EIF3I, EIF6, EIPR1, ELAC2, ELAVL1, ELF4, ELL3, ELOVL1, ELP6, EMC1, ENO1, ENO2, EPHB1, EPS15L1, ERAL1, ERCC2, ERG28, ERI3, ERLIN1, ESPL1, ESYT1, ETFA, ETHE1, EVI2A, EVL, EXOC3, EXOC7, EXOSC1, EXOSC5, EXTL3, FADS1, FADS2, FAM216A, FAM219B, FAM50A, FAM50B, FAM78A, FANCA, FANCC, FARS2, FARSA, FASN, FBXO10, FBXO6, FCER2, FCMR, FCRL3, FCRL5, FCRLA, FDFT1, FDPS, FEN1, FERMT3, FGD2, FGL2, FH, FHIT, FICD, FKBP1A, FKBP4, FLII, FLOT1, FLT1, FMNL3, FN3KRP, FNTB, FOXM1, FPR3, FSCN1, FTSJ1, FTSJ3, FUT7, FXR2, G6PD, GALM, GALNT2, GALT, GANAB, GART, GATB, GATD3, GBA1, GBA2, GBF1, GBGT1, GCNT1, GCSAM, GDI1, GEMIN6, GEMIN7, GET3, GFOD2, GFUS, GHDC, GIMAP2, GINS1, GINS2, GINS3, GLB1, GLE1, GLIPR2, GLMP, GLT8D1, GM2A, GMDS, GMPPA, GMPR2, GNAI2, GNG8, GNL3L, GNS, GORASP1, GOT1, GOT2, GPI, GPNMB, GPR55, GPX4, GRAMD1B, GRAMD4, GRAP2, GRHPR, GRINA, GRN, GSS, GSTM4, GSTO1, GSTP1, GSTT4, GTF2H5, GTPBP2, GTSE1, GTSF1, GYPE, GYS1, GZMB, H1-1, H1-5, H2AC16, H2AC21, H2AC4, H2BC12, H2BC14, H3C11, H3C12, H3C2, H3C3, H3C6, H3C7, H3C8, H4C13, H4C8, H4C9, HADH, HAPLN3, HAUS4, HAVCR2, HAX1, HCLS1, HCST, HDAC1, HDAC3, HDAC8, HDDC2, HDDC3, HDHD2, HDHD5, HDLBP, HEATR5A, HECTD3, HEMK1, HEXA, HIF1AN, HILPDA, HINFP, HINT2, HIVEP3, HJURP, HK1, HLA-DMA, HLA-DMB, HLA-DOA, HLA-DOB, HLA-DPA1, HM13, HMBS, HMGCL, HMOX2, HNRNPAB, HOMER2, HPF1, HS3ST1, HSD17B10, HSPA8, HTATIP2, HTT, HVCN1, HYOU1, IDH1, IDH2, IDH3G, IER3IP1, IFI30, IFI35, IFT25, IFT46, IGF2R, IGFLR1, IGSF6, IKBKB, IKBKE, IKZF1, IL10RB, IL12RB1, IL17RB, IL18BP, IL1RN, IL21R, IL27RA, IL2RB, IL2RG, IL32, IL4R, ILK, IMPDH2, INCENP, ING4, INPP1, INPP5B, INTS3, INTS9, IPO13, IRF2, IRF3, IRF5, IRF9, ITFG1, ITGAL, ITPA, IVD, JAK3, JAML, JPT1, KCNAB2, KDELR1, KDELR2, KEAP1, KIAA0319L, KIAA0930, KIF20A, KIF2C, KIF4A, KLHDC3, KRI1, KXD1, L3HYPDH, L3MBTL2, LAMP3, LASP1, LAT, LAT2, LBH, LBP, LCK, LCP2, LDLR, LETMD1, LGALS3BP, LIF, LILRB1, LIMD1, LIN37, LIPA, LIX1L, LMAN2, LMAN2L, LPCAT3, LPIN1, LPXN, LRP8, LRRC41, LRRK1, LSM10, LSM4, LSS, LTA, LY96, LZTR1, M6PR, MAD2L1, MAEA, MAL, MAOA, MAP2K1, MAP2K5, MAP4K1, MAPKAPK3, MAT2A, MAVS, MBOAT1, MBOAT7, MCM10, MCM2, MCM3, MCM4, MCM5, MCM7, MDH2, MEA1, MECR, MED11, MED20, MED24, MED8, MELTF, METTL13, METTL17, METTL2A, METTL3, METTL6, METTL8, MFHAS1, MFNG, MFSD1, MGAT1, MGLL, MGST3, MICAL2, MID1IP1, MIF4GD, MINDY1, MINPP1, MKS1, MLEC, MLX, MMAB, MMACHC, MMP12, MMS19, MOSMO, MOV10, MPDU1, MPI, MPP1, MPV17, MPZL1, MR1, MREG, MRM1, MRM2, MRPL16, MRPL18, MRPL2, MRPL24, MRPL28, MRPL35, MRPL37, MRPL41, MRPL46, MRPL51, MRPL57, MRPL58, MRPS16, MRPS18B, MRPS23, MRPS27, MRPS34, MRPS6, MRTO4, MSH5, MSRB1, MTCH2, MTFMT, MTFR1L, MTG2, MTHFD1, MTHFD2, MTHFR, MTHFS, MTHFSD, MTX2, MUS81, MVK, MVP, MX1, MYB, MYBL2, MYL12A, MYL6, MYO18A, MYOF, MZB1, NAA10, NAA40, NABP2, NADSYN1, NAGA, NAGK, NAPA, NAT10, NAT9, NAXE, NCAPD2, NCAPD3, NCAPH, NCDN, NCEH1, NCF2, NCF4, NDRG3, NDUFA2, NDUFA8, NDUFAB1, NDUFAF1, NDUFB10, NDUFB5, NDUFC2, NDUFS2, NDUFV1, NECAP2, NEDD8, NEDD9, NEK2, NEK6, NEK8, NEK9, NELFCD, NETO1, NFATC2IP, NFS1, NFYB, NFYC, NHERF1, NIF3L1, NIPAL3, NIPSNAP1, NIT1, NME1, NMT1, NOC2L, NOD1, NOP10, NPC2, NQO2, NREP, NSDHL, NSMCE1, NSUN4, NSUN5, NT5DC2, NTAQ1, NTPCR, NUBP1, NUDT12, NUDT2, NUP210, NUP62, NUP93, OAS1, OAS2, OAZ1, ODF2, OGDH, OGG1, ORC6, ORMDL2, ORMDL3, OS9, OSGEP, P3H1, P4HA2, PA2G4, PAAF1, PAFAH2, PAGR1, PAK1, PALLD, PARP1, PBX3, PCBP1, PCCB, PCED1B, PCK2, PCLAF, PCYOX1L, PDCD11, PDCD1LG2, PDE6D, PDIA4, PDK2, PDP2, PEPD, PEX11B, PEX19, PFAS, PFDN6, PFKFB4, PFKM, PFKP, PFN1, PGAP2, PGD, PGK1, PGM1, PGPEP1, PGS1, PHAF1, PHB1, PHF19, PHF23, PHGDH, PHYKPL, PIGM, PIGU, PIK3C2B, PIP4K2B, PIP4K2C, PKM, PLCG1, PLK1, PLOD1, PML, PNP, PNPO, POC1A, POFUT1, POLA2, POLDIP2, POLE, POLE2, POLH, POLL, POLR2E, POLR2G, POLR2H, POLR3A, POLR3GL, POLR3H, POLR3K, POP1, POP7, POU2AF1, PPARG, PPIL1, PPIL2, PPM1G, PPME1, PPP1CA, PPP1R10, PPP1R3E, PPP1R7, PPP2CB, PPP2R5D, PPP5C, PPP6R1, PPT1, PRCP, PRDX1, PRDX3, PREB, PREP, PRIM1, PRKAG1, PRKCA, PRMT1, PRMT2, PRMT5, PRMT7, PRPF19, PRPSAP1, PRR13, PRR5L, PRXL2A, PSAT1, PSD4, PSEN2, PSMB3, PSMB4, PSMB5, PSMB8, PSMB9, PSMC5, PSMD2, PSMD8, PSME1, PSMG1, PTBP1, PTGER2, PTGIR, PTPA, PTPN6, PTPN9, PTRH2, PTTG1, PTTG1IP, PUDP, PVRIG, PXMP2, PYCR2, PYGB, PYGO2, QNG1, QSOX1, RAB1B, RAB29, RAB35, RAB39B, RAB4B, RAB5B, RABL2B, RAC2, RACGAP1, RAD51, RAD54L, RASAL3, RBM47, RCC1, RCC2, RDH11, REEP4, REEP5, RENBP, RER1, RETSAT, RFC2, RFC5, RFT1, RFTN1, RFX5, RGS9, RHOBTB2, RIC8A, RIPK3, RITA1, RMI1, RMI2, RMND5B, RNASEH2A, RNF121, RNF144A, RNF167, RNF185, RNF31, RNPEP, RPA2, RPN1, RPS6KA1, RPS6KA2, RPUSD3, RRAGD, RRBP1, RRM2, RRP36, RTL8C, RTP4, RUVBL1, RUVBL2, RWDD2B, SAE1, SAMM50, SCAMP3, SCARB1, SCD, SCIMP, SCLY, SCPEP1, SDF2, SDHAF2, SDHAF3, SDHC, SDR42E1, SEC23B, SEC24C, SEC61A1, SELPLG, SEMA4A, SEPHS2, SEPTIN1, SERINC3, SERPINB6, SERPINI1, SFXN2, SFXN3, SH2D3C, SH3BGRL3, SHKBP1, SHMT1, SHMT2, SHPK, SIGLEC10, SIGLEC6, SIGMAR1, SIL1, SIRAL1, SIRPA, SIRPG, SIT1, SKA1, SKA3, SLA, SLAMF1, SLAMF6, SLC12A4, SLC15A3, SLC16A13, SLC1A4, SLC1A5, SLC25A1, SLC25A11, SLC25A17, SLC25A19, SLC25A20, SLC25A44, SLC25A45, SLC26A6, SLC27A4, SLC29A1, SLC29A2, SLC2A12, SLC31A1, SLC35A4, SLC35B4, SLC35C1, SLC35D4, SLC35E2B, SLC36A1, SLC37A3, SLC37A4, SLC38A5, SLC39A1, SLC39A11, SLC39A14, SLC39A7, SLC39A8, SLC41A1, SLC43A3, SLC47A1, SLC4A8, SLC50A1, SLC7A6, SLC7A8, SLIRP, SMARCA4, SMARCAL1, SMG9, SMIM7, SMYD4, SNAPIN, SND1, SNRNP25, SNRPD3, SNUPN, SNX1, SNX20, SNX29, SNX8, SOCS1, SPCS1, SPG21, SPINT2, SPN, SPP1, SPRED1, SPRYD3, SQOR, SREBF2, SRI, SRM, SSBP2, SSRP1, ST3GAL1, STAT2, STAT5A, STAT5B, STAT6, STIP1, STMN1, STOML2, STRADA, STT3A, STXBP2, STYXL1, SUCLG1, SUCNR1, SUMF2, SUOX, SUPT4H1, SYNE3, SYNJ2, SYPL1, SYT11, SYT17, TACC3, TADA2A, TADA3, TAF6L, TALDO1, TANGO2, TAP1, TAP2, TAPBPL, TARS2, TAS2R19, TBC1D10A, TBC1D13, TBC1D2B, TBCB, TBCD, TBCE, TBX19, TCEANC2, TCF19, TCHP, TCL1A, TCTA, TCTN3, TECR, TEP1, TERF2, TESPA1, TEX261, TFDP1, TFPI2, THOC5, THOC6, THTPA, TIAM1, TIMELESS, TIMM13, TIMM50, TIMMDC1, TIPE2, TKT, TLN1, TM7SF3, TMED6, TMEM102, TMEM106C, TMEM109, TMEM138, TMEM140, TMEM14A, TMEM14B, TMEM14C, TMEM165, TMEM185A, TMEM186, TMEM216, TMEM254, TMEM258, TMEM268, TMEM39B, TMEM43, TMEM69, TMEM71, TMEM97, TNFAIP1, TNFRSF14, TNFRSF17, TNFRSF1B, TNFRSF9, TNFSF10, TNFSF4, TNPO2, TOLLIP, TOP3A, TOR1A, TOR1B, TP53, TP53RK, TPCN1, TPGS2, TPP1, TPX2, TRADD, TRAF1, TRAF3IP3, TRAFD1, TRAP1, TRAPPC1, TRAPPC12, TRAPPC2, TRAPPC3, TREML2, TRIM21, TRIM25, TRIM27, TRIM32, TRIM68, TRIP10, TRIP13, TRIT1, TRPV2, TRUB1, TRUB2, TSEN15, TSPAN31, TSPAN33, TTC31, TTC39C, TTC9C, TTI2, TTLL12, TTLL4, TTPAL, TUBA1C, TUBA3C, TUBA4A, TUBB, TUBG1, TUBG2, TWF2, TXLNA, TYMS, UBA1, UBA7, UBE2L6, UBE2T, UBE2Z, UBE3B, UBL7, UCK2, UHRF1, UNC45A, UNG, UQCC1, UQCC2, UQCR10, UQCR11, UQCRC1, UROD, UROS, USE1, USP21, USP5, VAMP8, VAV1, VCL, VDR, VIPAS39, VKORC1L1, VMP1, VPS35L, VPS52, VPS72, VRK3, WAS, WBP1L, WDFY4, WDR1, WDR46, WDR54, WDR6, WDR77, WDR91, WSB2, WWC3, XBP1, XPO6, YARS1, YIF1A, YIF1B, ZBED2, ZBED8L, ZBTB8A, ZC3HAV1L, ZCCHC17, ZDHHC16, ZFP64, ZFYVE21, ZFYVE26, ZMAT3, ZMYM3, ZNF17, ZNF174, ZNF2, ZNF232, ZNF613, ZNF691, ZNF692, ZNF786, ZNF79, ZNF792, ZSCAN30, ZWINT

Column: pone.0064868.s002.xlsx-Fig1-Table1-Genes_down-regulated_by_CD40L_IL4_d7_v_resting_B_cells_p_0_01_FC_1_5_n_272
Genes (263): ABCA1, ABCB1, ABCG1, ACSM3, ACTL7A, ADNP2, AKAP8, AMIGO3, ANKRD49, AREG, ARID5A, ARL4A, ARRDC2, ATF3, B9D2, BACH1, BANF1, BAZ2A, BCL7B, BORCS5, BRD1, BTBD9, BTG2, C5AR1, CA2, CASZ1, CCDC93, CD55, CD69, CDC42, CDKN1A, CEMIP2, CFAP45, CFL2, CHMP1B, CHPT1, CKAP4, COX4I1, CR1, CREBBP, CRIP1, CRY2, CSGALNACT1, CSH1, CSRNP1, CWC25, CXCL16, CXCL8, CXCR4, CYCS, CYRIA, DBF4, DDX24, DNAJB1, DNAJB13, DNMBP, DPH3, DUSP1, DUSP10, DUSP2, DUSP5, EBF1, EEF1A1, EIF1, EIF1AD, EIF1B, EIF4H, EMP3, ENC1, EZR, FBXO33, FCGR2A, FCN1, FFAR1, FGFBP2, FOS, FOSB, FOXD4L3, FTH1, FUNDC2, GAB2, GABARAPL1, GABPB1, GADD45B, GCM1, GPR151, H3-3B, HBB, HECA, HES1, ICOSLG, ID1, IDS, IER2, IFNGR2, IL12A, IL1B, IL6, ILKAP, IQCN, IQSEC1, IRAK3, IRF2BP2, IRF2BPL, IRS2, ITPRIP, JMY, JOSD1, JUN, JUNB, JUND, KAT7, KCNH8, KDM6B, KLF10, KLF11, KLF2, KLF4, KLF6, KLF9, LCE1E, LYN, MAPKAPK2, MEF2D, MKNK2, MOAP1, MORF4L1, MPP7, MXI1, MYADM, MYLIP, NDRG1, NFKBIA, NFKBIB, NINJ1, NLRP1, NOCT, NR4A1, NR4A2, NUAK2, NXF1, OVGP1, P2RX5, PAQR3, PDE1B, PDE4D, PEG10, PELI1, PELI2, PER1, PHF1, PIGA, PIK3IP1, PIM2, PMAIP1, PNRC1, PPBP, PPFIBP2, PPP1R15A, PPP1R15B, PRDM2, PRDM4, PRKCE, PRNP, PTMA, PTS, PXDC1, PYGM, R3HDM4, RAB11FIP1, RAPGEF1, RARA, RASA3, RASGEF1B, RASGRP2, RBM3, RBM38, RBSN, RELB, REM2, RGCC, RGS2, RHOB, RHOH, RNF139, RPGR, RPL30, RPS15, S1PR1, SAMD8, SELENOK, SERTAD1, SF1, SGK1, SH2B3, SIK1, SLC25A26, SLC25A28, SLC49A4, SLC5A6, SMAD3, SMAD7, SMAP2, SMURF1, SNAP91, SNX9, SOCS3, SOX5, SPOCK2, SPRY1, STRAP, STX5, TAGAP, TAGLN, TAMALIN, TCP11L2, TEX14, TGFB1, THBS1, THEMIS2, TLR2, TMEM183A, TNFRSF13C, TNFSF9, TP53INP2, TRA2A, TRAF4, TSC22D2, TSC22D3, TSPYL1, TSPYL2, TTLL13, TUBA1A, U2AF1, UBALD2, UBC, USP15, USP3, USP30, USP36, VCAN, VPS37B, WDR45B, YBX3, YPEL5, ZBTB10, ZBTB16, ZBTB21, ZBTB43, ZC3H12A, ZDHHC23, ZFAND2A, ZFP36, ZFP36L2, ZNF165, ZNF317, ZNF329, ZNF394, ZNF395, ZNF487, ZNF711, ZNF821, ZXDA

Column: pone.0064868.s002.xlsx-Fig1-Table1-genes_differing_between_EBV_d7_and_CD40L_IL4_d7_p_0_01_FC_2_n_255
Genes (250): A2M, ABLIM2, ACP5, ACVR1, ADA2, ADAP2, ADARB1, ANKRD42, AP1B1, APOL2, APOL6, ARHGAP22, ATP5PD, AUH, BABAM2, BCAT1, BCL6, BHLHE40, BMF, BST2, CABLES1, CAMSAP2, CARD6, CASP10, CCDC126, CCDC88A, CCL13, CCL22, CCL25, CCR10, CCR4, CD1C, CD300A, CD38, CD3D, CD3E, CD3G, CD40, CD5, CD79B, CD83, CEP128, CHDH, CHI3L2, CHST10, CIITA, CISD1, CISH, CLCN5, CLDN12, CNN3, CR1, CR2, CTNND1, CTSB, CTSZ, CXCL10, CXCL9, DAPK1, DCSTAMP, DDX60, DPYSL2, DUSP10, DUSP5, DUSP6, E2F7, EHD3, ELAPOR1, ELOVL6, ENC1, ENPP2, EPHB1, FBXO16, FCER2, FCGR2A, FCGR2B, FCRL3, FNDC3B, GALNT10, GATA3, GATM, GCSAM, GIMAP6, GINS1, GLCCI1, GLIPR2, GPHN, GPM6A, GPR15, GPR155, GPR160, GRAMD1B, GSDME, GUCY1A1, GUCY1B1, H2AC15, H3C12, H3C2, H3C3, HEG1, HERC5, HERC6, HLA-DMA, HLA-DMB, HMCES, HMGN5, HNF1B, HOMER2, HS3ST1, HSPA5, HTR3A, IFI44, IFI44L, IFI6, IFIT1, IFIT3, IFITM1, IGK, IGLL5, IKZF2, IL10, IL12RB2, IL13RA1, IL17RB, IL4R, IPCEF1, ISG20, ITGAL, ITM2C, JAML, JCHAIN, KIR2DL2, KRTAP23-1, LAIR1, LAMC1, LAMP3, LAT, LCP2, LGALS3BP, LGMN, LIPA, LPP, LY6E, MACC1, MAL, MAN1A1, MAOA, MAP2K6, MAP3K8, MELTF, MGAT1, MLKL, MMP12, MNDA, MOXD1, MRPL44, MTHFR, MX1, MX2, MYBL2, NCF2, NECAP2, NETO2, NFIL3, NFKBIZ, NR4A3, OAS1, OAS2, OAS3, OASL, ORC1, P2RX5, PAK1, PALLD, PAPSS1, PCED1B, PDLIM1, PIK3R3, PIM2, PLAC8, PLD4, PLSCR1, POLQ, PRDM1, PRICKLE1, PRKCA, PTAFR, PTGER2, PTGIS, PTP4A3, QSOX1, RAB37, RAPGEF2, RGS9, RHOH, RNASE6, RNF125, RNF144B, RNF19B, RNF213, RPS6KA2, RSAD2, RTL8C, S100A10, S1PR1, SEC24A, SEC24D, SH3RF1, SH3TC1, SIGLEC10, SIGLEC6, SIRPA, SLAMF7, SLC2A5, SLC30A4, SLC37A3, SLC38A11, SLC41A1, SLC44A1, SLC47A1, SLC7A8, SNX29, SPINT2, ST3GAL1, STAT2, STK3, STK39, STOM, SYPL1, TARS2, TCL1A, TENT5C, TERF2, TFPI2, TGFBI, TMEM71, TNFRSF13B, TNFSF10, TNFSF8, TOM1, TRIM25, TSPAN33, TUBA3E, TXNDC5, USP18, VCL, XYLT1, ZBTB8A, ZNF215, ZWINT

Column: pone.0064868.s002.xlsx-Fig1-Table1-genes_expressed_more_in_EBV_d7_v_CD40L_IL4_d7_p_0_01_FC_2_n_138
Genes (135): ADA2, APOL2, APOL6, BCAT1, BST2, CABLES1, CAMSAP2, CARD6, CASP10, CCDC88A, CCL25, CCR10, CD300A, CD38, CEP128, CHI3L2, CISD1, CLDN12, CNN3, CR1, CR2, CTNND1, CXCL10, CXCL9, DDX60, DUSP10, DUSP5, E2F7, ELOVL6, ENC1, ENPP2, FBXO16, FCGR2A, FCGR2B, FNDC3B, GALNT10, GATM, GCSAM, GIMAP6, GINS1, GLCCI1, GPHN, GPM6A, GPR15, GPR155, GPR160, GSDME, GUCY1A1, GUCY1B1, H2AC15, H3C12, H3C2, H3C3, HEG1, HERC5, HERC6, HMCES, HMGN5, HNF1B, HSPA5, IFI44, IFI44L, IFI6, IFIT1, IFIT3, IFITM1, IGK, IGLL5, IKZF2, IL10, IL12RB2, IPCEF1, ISG20, ITM2C, JCHAIN, LAMC1, LAMP3, LGALS3BP, LGMN, LY6E, MACC1, MAN1A1, MAP2K6, MLKL, MNDA, MOXD1, MRPL44, MX1, MX2, MYBL2, NETO2, OAS1, OAS2, OAS3, OASL, ORC1, P2RX5, PAK1, PAPSS1, PDLIM1, PIK3R3, PIM2, PLAC8, PLD4, PLSCR1, POLQ, PRDM1, PRICKLE1, PTAFR, PTP4A3, RAPGEF2, RHOH, RNASE6, RNF213, RSAD2, S1PR1, SEC24A, SEC24D, SH3RF1, SLAMF7, SLC2A5, SLC44A1, STAT2, STK3, STOM, TCL1A, TENT5C, TNFRSF13B, TNFSF10, TRIM25, TUBA3E, TXNDC5, USP18, ZNF215, ZWINT

Column: pone.0064868.s002.xlsx-Fig1-Table1-genes_expressed_less_in_EBV_d7_v_CD40L_IL4_d7_p_0_01_FC_2_n_117
Genes (115): A2M, ABLIM2, ACP5, ACVR1, ADAP2, ADARB1, ANKRD42, AP1B1, ARHGAP22, ATP5PD, AUH, BABAM2, BCL6, BHLHE40, BMF, CCDC126, CCL13, CCL22, CCR4, CD1C, CD3D, CD3E, CD3G, CD40, CD5, CD79B, CD83, CHDH, CHST10, CIITA, CISH, CLCN5, CTSB, CTSZ, DAPK1, DCSTAMP, DPYSL2, DUSP6, EHD3, ELAPOR1, EPHB1, FCER2, FCRL3, GATA3, GLIPR2, GRAMD1B, HLA-DMA, HLA-DMB, HOMER2, HS3ST1, HTR3A, IL13RA1, IL17RB, IL4R, ITGAL, JAML, KIR2DL2, KRTAP23-1, LAIR1, LAT, LCP2, LIPA, LPP, MAL, MAOA, MAP3K8, MELTF, MGAT1, MMP12, MTHFR, NCF2, NECAP2, NFIL3, NFKBIZ, NR4A3, PALLD, PCED1B, PRKCA, PTGER2, PTGIS, QSOX1, RAB37, RGS9, RNF125, RNF144B, RNF19B, RPS6KA2, RTL8C, S100A10, SH3TC1, SIGLEC10, SIGLEC6, SIRPA, SLC30A4, SLC37A3, SLC38A11, SLC41A1, SLC47A1, SLC7A8, SNX29, SPINT2, ST3GAL1, STK39, SYPL1, TARS2, TERF2, TFPI2, TGFBI, TMEM71, TNFSF8, TOM1, TSPAN33, VCL, XYLT1, ZBTB8A

Column: pone.0064868.s002.xlsx-Fig2-Tables3_4-Schoggins_et_al_ISGs_n_370
Genes (366): ABCA9, ABLIM3, ABTB2, ACSL1, ADAMDEC1, ADAR, ADM, AHNAK2, AIM2, AKT3, ALDH1A1, ALYREF, AMPH, ANGPTL1, ANKFY1, ANKRD22, ANXA2R, APOBEC3A, APOBEC3G, APOL1, APOL2, APOL3, APOL6, AQP9, ARG2, ARHGEF3, ATF3, ATP10D, B2M, B4GALT5, BAG1, BATF2, BCL2L14, BCL3, BLVRA, BLZF1, BMAL1, BST2, BTN3A3, BUB1, C1S, C4orf33, CASP1, CASP7, CCDC92, CCL19, CCL2, CCL4, CCL5, CCL8, CCNA1, CCND3, CCR1, CD163, CD274, CD38, CD69, CD74, CD80, CD9, CDK17, CDK18, CDKN1A, CEACAM1, CEBPD, CFB, CGAS, CHMP5, CLEC2B, CLEC4D, CLEC4E, CMTR1, CNP, COMMD3, COXFA4L3, CPT1A, CREB3L3, CRP, CRY1, CSRNP1, CTCFL, CX3CL1, CXCL10, CXCL11, CXCL9, CYP1B1, CYTH1, DCP1A, DDIT4, DDX3X, DDX60, DEFB1, DEPP1, DHX58, DTX3L, DUSP5, DYNLT1, EHD4, EIF2AK2, EIF3L, ELF1, ENPP1, EPAS1, EPSTI1, ERLIN1, ETV6, ETV7, EXT1, FAM241A, FBXO6, FCGR1A, FFAR2, FKBP5, FLT1, FNDC3B, FNDC4, FUT4, FZD5, G6PC1, GAK, GALNT2, GBP1, GBP3, GBP4, GBP5, GCA, GCH1, GEM, GJA4, GK, GLIPR2, GLRX, GMPR, GPATCH11, GPX2, GTPBP1, GTPBP2, GZMB, HEG1, HELZ2, HERC6, HES4, HESX1, HK2, HLA-E, HLA-F, HPSE, HSH2D, IDO1, IFI16, IFI27, IFI30, IFI35, IFI44, IFI44L, IFI6, IFIH1, IFIT1, IFIT2, IFIT3, IFIT5, IFITM1, IFITM2, IFITM3, IFNGR1, IFNLR1, IGFBP2, IL15, IL15RA, IL17RB, IL1R1, IL1RN, IL6ST, IMPA2, IRF1, IRF2, IRF7, IRF9, ISG15, ISG20, JADE2, JAK2, JUNB, KIAA0040, LAMP3, LAP3, LEPR, LGALS3, LGMN, LIPA, LMO2, LY6E, MAB21L2, MAFB, MAFF, MAP3K14, MAP3K5, MARCKS, MASTL, MAX, MCL1, MCOLN2, MCUB, MICB, MKX, MOV10, MS4A4A, MSR1, MT1G, MT1H, MT1M, MT1X, MTHFD2L, MVB12B, MX1, MX2, MYD88, MYO1C, MYOF, N4BP1, NAMPT, NAPA, NCOA3, NDC80, NEURL3, NFIL3, NOD2, NOS2, NPAS2, NRN1, NT5C3A, NUP50, OAS1, OAS2, OAS3, OASL, ODC1, OGFR, OPTN, P2RY6, PABPC4, PADI2, PARP12, PDGFRL, PDK1, PFKFB3, PHF11, PI4K2B, PLAAT4, PLEKHA4, PLIN2, PLSCR1, PMAIP1, PML, PMM2, PNPT1, PNRC1, PPM1K, PRAME, PRKD2, PSMB8, PSMB9, PTMA, PUS1, PXK, RAB27A, RASGEF1B, RASSF4, RBCK1, RBM25, RETREG1, RGS1, RIGI, RIPK2, RNF114, RNF19B, RNF213, RNF24, RPL22, RSAD2, RTCB, RTP4, S100A8, SAA1, SAMD4A, SAMHD1, SAT1, SCARB2, SECTM1, SERPINB9, SERPINE1, SERPING1, SHFL, SIRPA, SLC15A3, SLC16A1, SLC1A1, SLC25A28, SLFN12, SLFN5, SMAD3, SNN, SOCS1, SOCS2, SP110, SPATS2L, SPSB1, SPTLC2, SQLE, SSBP3, ST3GAL4, STAP1, STARD5, STAT1, STAT2, STEAP4, SUN2, TAGAP, TAP1, TAP2, TBX3, TCF7L2, TDRD7, TENT5A, TENT5C, TFEC, THBD, TIMP1, TLK2, TLR3, TLR7, TMEM140, TMEM255A, TMEM268, TMEM51, TNFAIP3, TNFAIP6, TNFRSF10A, TNFSF10, TNFSF13B, TRAFD1, TRIM14, TRIM21, TRIM25, TRIM38, TRIM5, TRIM56, TXNIP, TYMP, UBA7, UBE2L6, ULK4, UNC93B1, UPP2, USP18, VAMP5, VEGFC, VMP1, WARS1, XAF1, YBX3, ZBP1, ZBTB21, ZC3HAV1, ZNF107, ZNF385B

Column: pone.0064868.s002.xlsx-Fig2-Tables3_4-Schoggins_et_al_IRF-1_regulated_genes_n_113
Genes (113): ACSL5, ADAP1, APOBEC3F, APOBEC3G, APOL2, APOL3, ARL9, BATF2, BIRC3, BST2, BTN3A1, BTN3A2, BTN3A3, CASP1, CCL5, CD40, CD74, CEACAM1, CFB, CXCL10, CXCL11, DDX60, DHX58, DTX3L, EIF2AK2, EPSTI1, ERAP2, FCRLA, GBP1, GBP3, GBP4, GJD3, GZMA, HELZ2, HERC5, HERC6, HLA-B, HLA-DRA, HLA-F, IDO1, IFI27, IFI30, IFI35, IFI44, IFI44L, IFI6, IFIH1, IFIT1, IFIT2, IFIT3, IFIT5, IFITM1, IFITM2, IFITM3, IL15, IL18BP, IRF7, IRF9, ISG15, ISG20, LAP3, LCN2, LGALS3BP, MLKL, MMP9, MX1, MX2, NFE2L3, NMI, OAS1, OAS2, OAS3, OASL, PARP10, PARP12, PARP14, PARP9, PLAAT4, PSMB10, PSMB8, PSMB9, PSME1, PSME2, PZP, RIGI, RNF213, RSAD2, RTP4, SAMD9, SAMD9L, SERPINA7, SHFL, SLC15A3, SP110, SPTA1, STAT1, STAT2, TAP1, TAP2, TAPBP, TDRD7, TLR3, TMEM62, TNFRSF14, TNFSF10, TRIM22, UBA7, UBE2L6, USP18, WARS1, XAF1, ZC3HAV1, ZNFX1

Column: pone.0064868.s002.xlsx-Fig2-Tables3_4-Elo_et_al_Genes_increased_by_IL4_in_T_cells_n_567
Genes (561): ABAT, ABCB7, ABCD3, ABHD6, ACADVL, ACD, ACTN1, ADAM17, ADAM8, ADD1, ADGRA3, ADHFE1, AFF1, AKAP12, AKAP13, AKIRIN1, ALOX5, AMIGO2, ANAPC1, ANKH, ANKRD13A, ANKRD44, ANTXR2, ANXA1, AOAH, AP4B1, APOL6, AR, ARAP2, ARG2, ARHGAP18, ARHGAP25, ARHGAP32, ARL2BP, ARMCX3, ARMCX6, ASAP1, ATG101, ATP2B4, ATP6V0A2, ATXN1, AUH, AUTS2, AXIN2, B3GNT5, BAG6, BATF, BAZ1A, BCL11B, BCL2, BCL2L1, BCL2L11, BDH2, BIVM, BLTP3B, BTG1, C12orf75, C12orf76, C17orf58, C1orf216, C2CD5, CALD1, CAMK1, CAMK2D, CASP3, CAT, CBL, CBLB, CCDC117, CCDC71L, CCDC86, CCL17, CCL22, CCNG2, CCNI, CD109, CD1C, CD200R1, CD244, CD3E, CD46, CD47, CD55, CD84, CD8A, CD8B, CDC45, CDCA7L, CDCP1, CDK19, CDK2AP1, CDK6, CDKN2C, CEP55, CERS6, CHN2, CHST2, CISH, CLCN3, CLDN1, CLDN5, CLEC4A, CMSS1, CMTM3, CNIH4, CNKSR2, CRIM1, CSGALNACT2, CSRP2, CST7, CSTB, CTBP1, CTNNAL1, CTNS, CTSC, CTSL, CTTN, CXCR4, CYLD, CYP1B1, CYSLTR1, CYTH1, DACH1, DACT1, DAD1, DAPK1, DARS1, DDB2, DENND5A, DGKD, DHRS3, DHX30, DIPK1A, DLC1, DLG5, DOCK9, DPH5, DPP4, DR1, DUSP6, DYNC2LI1, DYNLT1, DYRK2, DZIP3, ECHS1, EDEM1, EEF2K, EFHD2, EFNA5, EGR1, EIF1, ELAPOR2, ELAVL1, EMB, EPAS1, ERO1A, ESR1, ESYT2, ETFB, ETNK1, ETS1, ETV3, EVI2B, EVI5, EVL, EXOC3, EZH2, EZR, FAM120A, FAM120AOS, FAM13A, FAM168B, FAM241A, FASLG, FBLN7, FBXO32, FKBP1A, FLT3LG, FNBP1, FOSL2, FOXN3, FOXP1, FRY, FYN, GAB2, GABPB2, GAD1, GADD45G, GALC, GALNT3, GALNT4, GALNT7, GATA3, GFI1, GFPT1, GIT2, GLS, GNAI1, GNG8, GOLGA8B, GPCPD1, GPN1, GPR18, GPR183, GRAP2, H2AJ, H2BC21, HCLS1, HDAC1, HEG1, HENMT1, HIPK1, HIPK2, HIVEP3, HPCAL1, HPGD, HRH1, HSPH1, HTR2B, ICAM3, ID2, IER3, IFT57, IFT80, IGF2BP3, IGSF11, IGSF3, IKZF1, IKZF2, IL10, IL10RA, IL1RN, IL24, IL3, IL4R, IL6ST, IMMT, INSIG1, INTS6L, IRF2, ISCA1, ITGAE, JAML, JUND, KANSL1, KCNK5, KCNK6, KCTD12, KLF13, KLF6, KLHDC2, KLHL42, KLRG1, KPNA4, KPNA6, KRT1, L3MBTL3, LCP2, LEPROTL1, LIMA1, LIMS2, LINS1, LITAF, LNPEP, LPIN2, LRRC8B, LRRC8C, LRRFIP1, LRRN3, M6PR, MAL, MAOA, MAP2K6, MAP3K14, MAP4K1, MAPK1, MAPK6, MAPKAPK3, MAT2B, MATK, MBOAT1, MBOAT7, MEST, MFSD6, MGAT1, MGME1, MGST3, MKNK2, MKRN1, MOB3A, MPRIP, MPZL2, MPZL3, MRC2, MREG, MRPL35, MRPS26, MTA1, MTDH, MTG1, MYLIP, NABP1, NAP1L4, NCK2, NCOA3, NDFIP2, NEK6, NFATC3, NFIL3, NFKBIZ, NFU1, NIN, NIPA1, NKG7, NPAS2, NREP, NRP2, NSMCE1, NT5C3B, NUP62, OSBPL1A, OSBPL8, OTUD7A, P4HA2, PARVG, PBX3, PCED1B, PDE7B, PDE9A, PDIA4, PDPK1, PECAM1, PFN1, PGM1, PGS1, PHEX, PHF20L1, PHLDA1, PIK3AP1, PIK3CD, PIK3R5, PITPNB, PITRM1, PKIA, PLA2G4A, PLCL1, PLEKHB2, PLEKHO1, PLLP, PLPP1, PLXDC1, POC1B, PPARG, PPIB, PPM1A, PPM1K, PPP1R14A, PPP1R16B, PPP1R18, PPP3CA, PPP4R2, PRKCA, PRKCQ, PRMT2, PRNP, PTBP1, PTDSS1, PTEN, PTGER2, PTGIR, PTPN14, PTPN4, PTPN7, PTPRE, PTPRN2, QSOX1, RAB11A, RAB11FIP1, RAB27B, RAB30, RAB7A, RAD21, RALB, RAP1A, RASA1, RASA2, RASAL3, RASGRP1, RASGRP3, RBM14, RBMS1, RBMS2, REEP1, REEP5, RERE, RGS1, RIPK2, RNF11, RNF111, RNF125, RNF138, RNF145, RNF146, RNF19A, RNF24, RNH1, RO60, RPN1, RRAGD, RRS1, RTP4, RUFY2, RUNX1, RXRA, S100A11, S100P, S1PR1, SAE1, SAMD3, SAMSN1, SATB1, SAYSD1, SCAP, SCN3A, SCPEP1, SDC4, SEC11C, SEC61A1, SERINC5, SERPINB9, SETBP1, SGPL1, SGSH, SH3BGRL3, SH3KBP1, SH3YL1, SIGLEC10, SKAP1, SLA, SLC11A2, SLC17A5, SLC18A2, SLC22A4, SLC26A11, SLC29A1, SLC30A5, SLC37A3, SLC39A8, SLC40A1, SLC4A7, SLC7A11, SLC7A5, SLC7A6, SLCO3A1, SLFN5, SMAD2, SMAD7, SMAP2, SMC4, SNRK, SNTB1, SNX10, SOCS1, SOCS3, SOS1, SOX4, SPINT2, SREBF1, SREBF2, SSR2, ST6GAL1, ST8SIA4, STAMBPL1, STAT4, STAT5A, STK17B, STK26, STK39, STK4, STRADB, STYX, SUSD6, SYNE1, SYNJ2, TADA3, TAF9B, TAGAP, TAOK1, TAPBP, TAX1BP3, TBC1D1, TBC1D2B, TBC1D4, TBL1X, TENT5C, TESC, TESPA1, TEX30, TFDP1, TGFBR2, TGFBR3, TIMP1, TLR1, TMED10, TMEM131L, TMEM200A, TMEM39B, TMEM71, TNF, TNFAIP3, TNFRSF10D, TNFRSF14, TNFSF11, TOB1, TP53BP2, TPRG1, TRAF3IP3, TRAF5, TRAFD1, TRAK2, TRAPPC8, TREML2, TRIB1, TRIB3, TSHZ1, TSPAN13, TTC39B, TTC9C, TUBA4A, TXNIP, UBALD2, UBASH3A, UBE2F, UBL3, UBXN4, UCKL1, UCP2, UFD1, UPP1, UPRT, UQCRC1, UTP4, VCL, VGLL4, VIM, VMP1, WASF2, WDR1, WNK1, WWC3, XBP1, XCL1, XRCC5, YWHAQ, ZC3HAV1L, ZHX2, ZNF217, ZNF443, ZNF462, ZNF512B, ZYG11B

Column: pone.0064868.s002.xlsx-Fig2-Tables3_4-Elo_et_al_Genes_decreased_by_IL4_in_T_cells_n_452
Genes (450): ABTB3, ADA, ADGRE1, ADTRP, AFG2A, AGFG1, AHI1, ALCAM, ALPK1, ANK3, ANKRD37, ANXA2, ANXA3, ANXA5, AP2B1, AP3M2, APOBEC3G, APOL2, APOL3, ARHGAP15, ARL4C, ARL5B, ARRDC2, ASPHD2, ATF3, ATP1B1, ATP8A1, BACC1, BACH2, BCL2L14, BCL3, BCL6, BCOR, BHLHE40, BIRC3, BLVRA, BMP2K, BSPRY, BST2, BTLA, C1GALT1C1, CALCOCO2, CARD11, CAST, CCL20, CCL4, CCL8, CCND2, CCND3, CCNE1, CCR7, CD2, CD200, CD226, CD27, CD274, CD38, CD48, CD52, CD69, CD74, CD9, CDC14A, CDC42SE2, CDKN1A, CEACAM1, CEMIP2, CEP170, CFLAR, CHMP5, CHST11, CLEC2B, CLEC2D, CMPK2, CMTM7, CNOT6L, COL6A3, CPNE2, CRISPLD1, CTLA4, CTSH, CXCL10, CXCL2, CXCL5, CXCL8, CXCL9, CXCR3, CYFIP1, DDAH2, DDIT4, DDX60, DENND2D, DHTKD1, DNAJC1, DNAJC12, DOCK10, DTX3L, DUSP1, DUSP16, DUSP18, DUSP4, EHD4, EIF2AK2, ELMO2, EMP1, ENC1, ENPP2, EPHA4, EPSTI1, ETV6, F2RL1, F5, FAM107B, FAM110A, FAM184A, FAS, FBXO6, FCGBP, FDX1, FKBP5, FLI1, FLOT1, FOSB, FRMD6, FXYD5, G0S2, GADD45B, GALNT10, GBP1, GBP4, GBP5, GCA, GCH1, GEM, GFOD1, GIMAP1, GIMAP2, GIMAP4, GIMAP5, GIMAP6, GIMAP7, GIMAP8, GLG1, GLUL, GNA15, GNPDA1, GPA33, GPD2, GPR155, GPR171, GPRIN3, GRK3, GRK5, GTPBP8, GUCY1B1, GZMA, GZMB, GZMH, GZMK, HAPLN3, HAVCR2, HDGFL3, HERC5, HERC6, HTT, ICOS, ID3, IFI16, IFI30, IFI35, IFI44, IFI44L, IFI6, IFIH1, IFIT1, IFIT2, IFIT3, IFIT5, IFITM1, IFITM2, IFITM3, IFNG, IL12RB2, IL17F, IL18R1, IL18RAP, IL1B, IL1R2, IL2, IL21R, IL2RA, IL2RB, IL6, IL6R, IL6ST, IL7R, IPCEF1, IQGAP1, IQGAP2, IRF1, IRF2BP2, IRF7, IRF8, ISG15, ISG20, ITM2A, ITPR1, ITPRIP, JAK3, JUN, JUNB, KAT2B, KDSR, KIFAP3, KLF10, KLHDC7B, LACTB, LAG3, LAMP3, LAP3, LAYN, LGALS3, LGALS3BP, LGALS8, LGMN, LIF, LITAF, LMO4, LPL, LST1, LTA, LTB, LUZP1, LY96, LYST, MAF, MAFF, MALT1, MAN2A1, MAP3K20, MAP3K8, MAP4K4, MARCHF3, MAST4, MB21D2, MBD2, MDFIC, MEX3C, MICB, MIER1, MKI67, MLLT3, MSRB2, MT1X, MVP, MX1, MX2, MYB, MYC, NAMPT, NBN, NCOA7, NEDD9, NELL2, NEXN, NFATC2, NFE2L3, NFKB1, NFKBIA, NINJ1, NLRP3, NME7, NOG, NOL3, NR4A2, NT5C3A, NT5E, NUB1, NUDCD1, OAS1, OAS2, OAS3, OASL, OPTN, OSM, OXNAD1, P2RX5, P2RY14, PAG1, PALLD, PAM, PAQR8, PARP12, PARP14, PARP9, PASK, PBX4, PDE4B, PDE4D, PDE4DIP, PDLIM1, PELI1, PERP, PFKFB3, PFKM, PGAP1, PGM2L1, PHF11, PI4K2B, PIK3C2B, PITPNC1, PLAAT4, PLCXD2, PLGRKT, PLN, PLSCR1, PMEPA1, POU2AF1, PPARD, PPIF, PRDX4, PRKCB, PRPS2, PSMB10, PSMB3, PSMB9, PSME1, PSME2, PTGER4, PTPN1, PTPRC, PTPRO, PVRIG, PYHIN1, RAB20, RAB27A, RAB29, RAD51AP1, RAPGEF2, RAPGEF6, RBCK1, RBMS3, RDH10, RDX, RELL1, REXO2, RGCC, RGS16, RHEBL1, RHOU, RIGI, RIPOR2, RORA, RRAS2, RSAD2, SAMD9L, SAMHD1, SAT1, SCML1, SEC31B, SELL, SERP2, SERPINB2, SERPINE2, SGK1, SIRT1, SLAMF1, SLAMF7, SLC25A44, SLC27A2, SLC35F3, SLC44A1, SMAD3, SMCHD1, SMG1, SNX9, SOCS2, SOD2, SP100, SP110, SP140, SPAG9, SPATS2L, SPTLC2, SQOR, SRGN, SSBP3, STAP1, STAT1, STAT2, STAT3, STING1, STK3, STRIP2, STT3B, STX11, SUSD3, SYNE2, SYNE3, SYNGR3, SYTL2, TAB2, TAP1, TAP2, TBC1D15, TBX21, TDRD7, TFPI, TGFBR1, TGIF1, TIFA, TIPARP, TJP2, TLE3, TMEM140, TNFRSF1A, TNFRSF1B, TNFSF10, TNFSF13B, TNFSF8, TNIK, TNIP2, TOX2, TP53INP1, TPR, TRAF1, TRAT1, TRIM14, TRIM22, TRIM25, TSC22D1, TYMP, UBE2L6, USP15, USP18, VOPP1, VSIR, WARS1, WDFY1, WIPF1, XAF1, XRN1, ZBED2, ZBTB32, ZCCHC2, ZFP36L2, ZMAT3, ZNF101, ZNFX1, ZNRF1
